Source: Rummagene, which extracts columns of genes from supplementary tables. Genes are given as human symbols even where the study used another organism, and not in the table's order.

Genes (8): PTGDS, PTPRZ1, TF, TTR, ORM1, SERPINA6, ALB, KLK3
Column: fmolb-07-587677.nxml--Gene_names
Caption: PRM analysis, 33 peptides that corresponded to 26 proteins (all upregulated) (Figure 3D and **Table 3**)  The differently expressed proteins (DEPs) (26) that were validated using PRM technology (all up regulated)IGFBP3C1QAAPOL1F2LTBP2_HUMANAPOMA1BGVIMFGGKNG1FRZBFN1HBDKRT14PLTPHRGHSPB1F13BC6CD163FLT1PTPRZ1COMPCRYBB1MYOC_HUMANSERPINA10

Genes (24): FN1, COMP, F2, VIM, FRZB, A1BG, HBD, C1QA, KNG1, PLTP, CRYBB1, CD163, HRG, F13B, FGG, KRT14, APOM, APOL1, C6, SERPINA10, HSPB1, IGFBP3, FLT1, PTPRZ1
Column: fmolb-07-587677.nxml--Gene_symbol

Genes (462): NRXN2, LRP11, MASP2, GAA, C1RL, LCN1, NEU1, C7, YWHAB, SOD3, CADM4, IGFBP4, PAPLN, KDR, PLG, TF, C1QB, NTM, NELL2, CTSB, LSAMP, GRIA4, TFPI2, PLXDC2, HSPG2, RBP3, PCOLCE, ORM2, APOC2, GALNT10, KRT6B, MEGF8, IGFBP2, APOD, IDS, CD5L, TTR, COL9A2, APOA1, SERPINA1, SPOCK2, ALDOA, C9, PARK7, AFM, ACTB, LAMP1, CST4, HPX, CDHR1, PEBP1, ARSA, COL9A3, FGFBP2, APOM, SERPINC1, GNPTG, LCAT, SAA1, TWSG1, PROC, MFAP2, GOLIM4, LRP2, HSPA13, GOLM1, PLTP, IGF2, CLSTN1, ISLR, CSTA, SPARCL1, C1QA, RTBDN, MGP, NUCB1, APLP1, ITIH5, APCS, CST6, IGFBP3, GANAB, IGFALS, PPT1, COL1A2, OLFML3, F12, LGALS3BP, NGFR, FLT1, RARRES1, ABI3BP, NRCAM, CHGA, KRT14, NPC2, HPR, HSPA8, ADAMTS1, WFIKKN2, CTSF, C8B, LMAN2, C4BPA, FGB, KNG1, SERPINA4, B4GALT1, CFP, VCAM1, CRYBB2, SEZ6L2, COL1A1, SAA4, TIMP2, CD163, GC, RRP1, HP, PSAP, SERPINA6, EFEMP2, FBLN1, SERPINI1, F5, PRELP, SCG2, F13B, AMBP, LRP1, CA1, MST1, ENO1, NCAM1, FGG, SERPINA10, GPR37, TGFB2, PPBP, ANG, LYZ, ORM1, CLSTN3, VASN, TIMP1, PLD3, PRDX2, GOT1, APOH, HEXB, EEF1A1, PI16, YWHAE, CSF1R, C2, COMP, SELL, COL6A1, NPVF, PRKCSH, PRAP1, PKM, DNASE2, IGFBP7, MYOC, CFHR1, KLKB1, SPON1, PRNP, APOL1, CA2, COL9A1, ALDH3A1, DAG1, MIF, MMP2, AGT, HSPA5, SPOCK1, KRT77, PRSS35, DKK3, CP, ALDH1A1, PCSK2, ANGPTL4, TNR, YWHAG, RNASE1, CLEC3B, ITIH2, MEGF10, GLA, APOB, DPP7, GPX3, UBB, SMR3B, RARRES2, SFRP2, GM2A, FUCA2, C8G, CTBS, SDF4, APOE, ITIH1, ADGRL1, AZGP1, ATRN, NFASC, CHI3L1, TYRP1, SCUBE1, GPNMB, SERPIND1, A2M, DDR1, ENPP2, LECT2, CHGB, CD44, TGFBI, CLUL1, THBS1, NOS1, F9, LTF, PRDX1, SOD1, JCHAIN, C1R, HSP90AA1, SCG3, CDH13, CFI, KRT1, TMEM132A, DCN, APLP2, DSP, GPLD1, VIM, COLEC12, CA3, SERPINF2, PGAM1, C6, CFHR2, CA14, CD55, ATP6AP1, LDHB, CCN2, C1QTNF5, GDI1, LAMC1, SERPINF1, GAPDH, KRT9, ANXA2, HRG, LAMP2, CNTN1, OLFM2, CFH, DSC3, C3, IMPG2, C5, CKB, CD14, SLPI, CBLN2, CXCL16, APOA2, PPIA, CLN5, SERPINA7, FSTL1, LDHA, RNASE2, BTD, SPARC, HBB, TPI1, VGF, ECM1, CEP55, PTPRZ1, ALB, EMILIN1, ITIH3, SEMA3A, LCN2, C1QC, EFEMP1, PROS1, KRT2, QSOX1, FBLN5, PRG4, PCSK1N, CRYGS, PON1, PPIB, CST3, KRT4, ASAH1, NPTX2, CRYGD, C1S, FCGBP, FGA, SEMA4B, SCG5, LUM, FSTL4, SFRP4, B4GAT1, FSTL5, RNASET2, CTSD, PTGDS, AMY1A, PTPRF, IGFBP5, SORCS1, CDH5, ACTA2, CHI3L2, PDIA3, APOA4, GALNT2, CFD, CPB2, CDON, KRT10, SLC3A2, S100A9, CPAMD8, MLEC, PLXDC1, LRG1, CUTA, ALDOC, MAN2A1, HABP2, SERPINA3, PLXNB2, DSG1, OPTC, HLA-C, KRT16, PGLYRP2, SEMA3B, LBP, GSN, RNASE4, FABP5, MAN1A1, SEZ6, KRT6A, WFDC2, IL1RAP, CRTAC1, CADM1, VCAN, APOC3, RS1, TUBA1B, CHRDL1, LTBP1, HSPB1, CNDP1, HYOU1, SERPING1, CSTB, ANGPTL7, SERPINA5, QPCT, OLFM1, CRYGC, AHSG, COL18A1, CST1, EFNA5, RCN1, VTN, TUBB, RELN, AEBP1, MSMP, CTSZ, SIGLEC16, A1BG, NRXN3, CTSH, SERPINA2, SEMA6A, STC1, LTBP2, PEBP4, TXN, LAMB3, IGFBP6, THY1, PRSS3, SEMA7A, WIF1, SPP1, CFB, PRSS1, LCP1, CPE, BCHE, RBP4, FAM3C, LACRT, DSC2, SELENOP, HBD, NEGR1, CADM2, GRN, KERA, CRP, PIK3IP1, FETUB, FN1, PLBD2, CRYBB1, SNED1, AGRN, CFHR3, GSTP1, F2, B2M, ITGBL1, APOC1, ITIH4, YIPF3, TKT, LTBP3, SAG, PTN, HGFAC, CD59, CLU, VSTM2A, NAGLU, FBN1, IMPG1, GAS6, F10, THBS4, C8A, SEMA3F, FRZB, OAF, CDH2, MINPP1
Column: Table_5.XLS-DIA_DATA-Unnamed_2
Caption: were identified by the DIA method in AH samples before and after conbercept treatment (**Supplementary Table S5**)  Detailed data of DIA analysis of NVG samples before and after treatment  Click here for additional data file

Paper: PMC7580691
